Gene lists read by software from the paper's tables and supplementary files (Rummagene). Names were converted to human gene symbols, whatever the organism studied; row order is not kept.

Genes (16): TSLP, IL5, IL3, IL6, IL7, KITLG, CCL17, IL10, TNFSF10, IL4, FGF2, CCL27, CCL8, TPO, IL13, TNF
Column: IJC-156-1380-s001.pdf-1-6CKINE

Paper: PMC11789453
